Paper: PMC12597192
Source: Rummagene, which extracts columns of genes from supplementary tables. Genes are given as human symbols even where the study used another organism, and not in the table's order.

Column: tp-14-10-2862-supplementary.pdf-9-LMNB1
Genes (12): ACSL1, ALPK1, LRPAP1, TRIM25, LIMK2, PICALM, SH3GLB1, ANXA3, NSUN7, PGD, SRPK1, CKAP4
